Gene lists read by software from the paper's tables and supplementary files (Rummagene). Names were converted to human gene symbols, whatever the organism studied; row order is not kept.

Genes (6): PRDX1 PRDX2 PRDX3 PRDX4 PRDX5 PRDX6
Column: antioxidants-07-00136.nxml--Gene_Name
Caption: There have been several studies examining peroxiredoxin expression in CRC (**Table 1**)  Peroxiredoxin expression and associations with radiosensitivity and prognosis of colorectal cancerPRDX1PRDX2PRDX3PRDX4PRDX5PRDX6

Paper: PMC6210826
